Paper: PMC13653869
Source: Rummagene, which extracts columns of genes from supplementary tables. Genes are given as human symbols even where the study used another organism, and not in the table's order.

Column: v1.xml-Table_1-Gene_name
Genes (9): EXT1, EXTL2, GAPDH, HS2ST1, HSPG2, HYAL3, IDUA, NAGLU, XYLT1
